Paper: PMC12339034
Source: Rummagene, which extracts columns of genes from supplementary tables. Genes are given as human symbols even where the study used another organism, and not in the table's order.

Column: aging-17-206289-s007.xlsx-Table_S8-Unnamed_1
Genes (856): ASXL2, ASAH1, PLP2, ADAM33, ARMCX1, MYADM, NHP2, SLC46A1, SVEP1, ABCC2, G6PC1, TLE3, TET3, KCTD15, TAT, CDKL2, PRKAG2, ACAT2, ACAA2, NOTUM, NUPR1, RPL36AL, CCL19, ENC1, FABP1, ADH6, SERPINE1, PTK6, CPT1A, SIRT6, HADH, LOXL4, MAP2K3, PDGFRB, ACOX3, REV1, SRMS, EXPH5, CYP1A1, STEAP3, APOL3, FAS, USP2, UCHL3, MARCHF6, PLD1, PPP2R2D, COL9A3, RNF125, MAFB, ST8SIA1, SYTL2, NOL8, LRRC24, FAM111A, MOGAT2, FAT4, NR1D2, RTN4RL1, CD93, KYNU, DCUN1D2, BHLHE40, VPS37B, CYP46A1, MAPT, HMGCL, CIDEA, SRC, CAP2, ENPP5, ROR2, MEIOB, HGD, NKG7, HSF4, ABCG1, LETM1, RHOBTB1, GALR3, FMO5, IRX5, ASAP2, LZTFL1, KLF10, SLC44A4, SEMA6D, SIRT4, SLC25A13, SCD, LCN2, ATF3, LLGL2, FFAR2, MOCS1, LRP1, GLB1L2, SERINC5, RGS14, ADAM8, SLC1A3, MCF2L, NDRG2, ACTN1, PHF19, GRHL2, ELOVL5, PRKAB1, SQLE, RNF144A, MPPED1, GNAT2, CHD3, APEX1, COL3A1, RBBP8NL, MREG, HAL, CEP97, AMDHD1, MEOX2, UNC5A, CTDSPL, PRDM6, PDGFRA, SNTB1, APOL5, THEM6, TPD52L1, PCSK5, RND2, ADORA2B, VPS13C, PEX5, PARVB, CYP2U1, KNG1, POLE2, DGAT2, SIK1, PSMD9, SLC20A1, PNPLA2, WEE1, HTATIP2, PROM1, HLTF, SIRT5, CLIC2, PDE4B, SMIM22, HECTD4, LHX2, BDH2, SPECC1, HACL1, SYNJ2, FBLN1, NPAS2, ALDH1L1, MICAL3, MOK, ABCC3, YME1L1, EGFR, CERCAM, RGN, KIF20A, RELN, UBD, ATXN7L1, ETV3, SRM, CYP1A2, TNFRSF21, LUM, SEMA3C, CDC50B, GSTA3, CERS6, MC4R, POR, OTC, PLEK2, HSD3B7, COL4A1, C1QA, UPP2, APOA2, LRP6, NR1H2, EGF, PRPH, ISG15, TNFRSF1B, THBS4, PARD6B, TOP2A, HMGCR, SLC7A2, ZP2, JADE1, AKR1C3, TRIM2, CLDN1, BHLHE41, TRAF1, INSIG2, CERS3, CIART, HOOK2, TSC22D3, FABP5, SAMD11, PPM1K, CDKN1C, BCL2L11, DAB1, ACSL1, AKR1C1, IFRD2, MEST, JMY, GDF15, RPS6, GRIP2, SIRT7, PCP4L1, SEZ6, BDNF, ISG20, DHTKD1, SDS, S100PBP, NAB2, ENPP2, EIF4EBP1, DNASE2, CLPX, PPP2CA, FGFR2, CP, COL5A1, STAC3, CYP17A1, CD52, APOM, PRTG, BMAL1, ROMO1, ANKRD22, ACMSD, TMEM86B, GPBAR1, ELF3, ADAMTS7, CIB2, PTN, NR2C2AP, FAM50A, SLC19A2, GOT1, NOCT, PLA1A, VXN, PDLIM4, DDAH1, ALDH18A1, RASGEF1B, CPNE4, APOC1, JUN, VSIR, CA6, SOX12, ZDHHC2, AMHR2, ODAD4, SULT1E1, NMRK1, KISS1, FMOD, PTGS2, CCNE1, DPP6, NR4A1, PPFIA2, JUNB, PAPSS2, ADORA1, LBP, LARP4B, LPA, PITPNM3, TRMT44, PLIN3, JPH3, PLA2G4C, NOTCH2, FOXO6, ALPL, RFXAP, S1PR1, TRHDE, OAF, SRRD, BMAL2, KLF6, HPD, APOB, KRT10, TMED5, RND3, CYP7B1, SKIL, CCDC146, WDR86, SPINT1, DYNC2H1, CSMD1, CLIC4, KIF5A, FAM117B, INSYN1, IGF2BP3, ELL3, CCND1, IKBKG, NEURL3, NECTIN3, LDLR, CDR2, MLXIPL, KLF16, APOF, MCM10, CES4A, PCDH1, MCTP2, EIF2AK3, FKBP5, CPNE3, SEMA4F, PTPDC1, CYP1B1, RAB38, RGS16, POLR1G, PLXNA3, ACOT4, PARP11, CXCL9, PRKAG1, SCARB1, IGFBP2, KIF12, THRSP, IVD, GPAT4, HIPK3, PLIN2, BOK, MX2, TMOD1, FASN, SDHAF1, PPP4R4, FOXO4, CD200, TSPAN12, ARHGEF16, MPZL2, NAMPT, PRKAG3, SLC22A8, HSPA8, MINDY2, PPARA, POPDC2, MTF2, FBP2, BOC, TSPAN33, GIMAP8, PCSK6, SCARF2, DUSP7, DEXI, TENT4A, PRSS8, CISH, GCKR, SLC25A48, ST8SIA3, SIRT1, IL17RB, TRIP6, PRR32, PPARG, COL14A1, KIFC3, ALPK1, BCL6, RIGI, GADD45B, LIPE, POLD2, ACAT1, RHPN1, G6PD, CCNG1, MTTP, CCDC167, GRIA3, GNAI1, PRKAB2, SLC6A8, BCAN, IL2RB, CLDN2, CRYM, TTC7B, PLPP4, FABP7, EPCAM, RTN4, LILRB3, ECHDC1, CD63, UNC5B, ATP6V1D, RPL39, NFIL3, PON1, LRRK2, CCDC68, CACNB4, GSTP1, GALT, PLPPR1, APOL1, APP, SCP2, PHC3, PDCD5, MRPL36, PNPLA3, POU3F1, ANKEF1, DSG2, SPP1, PPM1J, EEPD1, NEK8, MAPK8IP1, GDPD1, SLITRK5, MIMS2, CHKA, SREBF1, TNNC1, PPL, CTDSP2, PNPLA5, FGF1, SLC22A6, ZFP90, SLC25A25, SEPTIN9, RHOF, RRP9, KCNJ3, TPM1, ELAVL2, RC3H1, SLC30A2, PRSS12, IL10RA, OPLAH, TMEM106A, ACACB, TUBB2A, LIN7A, PROCR, CRY1, RB1, ACADM, CBX3, TEF, SLC6A6, MTF1, LIMK2, ATG13, MAP3K6, CEND1, ST6GALNAC4, ACAA1, ATP11C, ACSM3, NREP, FFAR4, CEP128, SREBF2, PLA2G7, PSAT1, RAMP2, SYNPO2, NIM1K, STXBP4, EFNA5, PPARD, ATRNL1, ALDH1A1, CD300LF, UHMK1, APOA1, BACH1, TAS1R1, PRKCA, SLC27A4, FOXO3, CREM, HMOX1, PPP1R3C, TNFRSF12A, CLDN23, SPOCK2, AXL, HAMP, NECTIN2, ARRDC3, FOXQ1, HERC6, DIPK2A, CETP, JCAD, CAND2, IL15, ARHGEF3, PRKAA2, PISD, NRG1, C2CD2, INAVA, PDGFB, CHCHD6, CENPT, E2F3, ZBTB16, COL4A2, TAX1BP3, GPR37, MAPKAPK2, APOL2, SLC13A4, UGCG, CASP12, SULT4A1, MKNK2, CCDC141, SYNE4, MCC, LPAR3, PDHA1, CYP26A1, HADHB, CABCOCO1, SNRPN, ATP2B2, CD7, SLC13A5, HSPB1, AACS, C5AR2, ATXN7, KMO, HOXA3, ABCG5, IGFN1, ARHGAP30, LGSN, ALS2CL, RETSAT, ADAM15, PRDM1, GLUL, MS4A6E, MAPK1IP1L, CXCL1, VNN1, PYGB, HMGCS1, MC3R, HMGB3, JAG2, EFEMP1, GSN, LAG3, SLC2A5, TSPO, CYP7A1, CSRP1, NRP2, SALL1, TBCB, CMPK2, KRT19, CELA1, HAO2, SYT2, MSMO1, MAP3K5, EPHA3, AURKC, KNSTRN, WNT7A, BCL2A1, FGF21, MYC, PTCD2, TRPM4, CDKL4, ACACA, MPV17L, POU3F3, AKR1C2, BMP7, MOAP1, AGTPBP1, NCAM2, ARHGAP5, NT5E, APOE, ETV6, BHMT, IFITM3, ARHGAP24, TENM2, AASS, BACE1, XIAP, IDI1, CA3, CRYAB, PPP2R1B, LTC4S, ZBTB38, ARRDC2, TRIM24, LPIN2, CEMIP, TCP11L2, NIPA1, SOCS3, CBS, PARPBP, MAP1B, UNC5D, CD163, TAF4B, IL17RE, MYBL2, PHLDA2, ARNT, SPSB4, DMXL2, ITGB3, ANXA13, HSD17B7, LIMS2, ST3GAL3, NNMT, GLT1D1, HMGCS2, CMTM6, MPDZ, KLF12, GPD1, MMRN1, BTG3, ACSS2, DBP, ITSN1, RHOC, ACOX1, ARHGAP42, PKLR, ENTPD7, LOX, MVD, CEP43, GLS2, PKD1L2, ITPR2, B9D1, DOCK5, FOXO1, CGREF1, FLI1, MATK, ZDHHC23, SESN2, ACLY, CDH17, PCBP3, ALDH1B1, TRPV4, TSC22D1, GCNT2, GAS6, AGT, TMT1B, LIMS1, TIFA, APOD, ACSM5, ANXA2, FFAR3, APOA5, UBTD2, LPL, JADE2, SIRT3, RAB7B, ADAMTSL2, SSTR3, CCDC127, FAM3C, MMP15, SLC1A2, GEM, NAA11, ADAMTS1, CRYL1, BMF, AMACR, SLC6A9, CNP, DUSP26, CXCL11, TLE6, ECHS1, NHLRC1, GPI, NTRK2, PHYH, ESR1, LURAP1L, APOA4, ACADVL, TOB2, WSB1, CFTR, ATP10A, ABCA2, CETN3, BRMS1L, ACP5, DCN, BBX, OASL, GADD45A, PLEKHO2, CDH13, NR1H3, EGLN3, CORO6, STAT5B, GRID1, APOH, HSD17B2, RIC3, P2RX5, SMAD7, SLC30A3, OAT, KLRG1, APOC2, SLC16A11, APOC3, SUSD4, TOPBP1, CDKN2B, PALM2AKAP2, INVS, PHGDH, CABP2, ZNF48, LRRC4C, IRF7, TNKS, SIRT2, SOCS2, PER2, CHPF, YTHDC2, LGALS3, SULT1C2, SCTR, TCHP, SARM1, ACP3, EGR1, PSEN2, CPT2, RLIM, PDE8B, ME1, CXCL14, MOB1B, CCL21, SH3RF1, STX1B, TYMP, GSS, APOC4, PRKCE, MAFF, HMGN5, CCDC120, SCCPDH, IMPA2, PLPP2, NXN, NPC1L1, NCBP2, JAK3, NT5C3B, SMPD3, PER3, FUT4, GTSE1, ANXA8, MASTL, HDAC11, IREB2, ADAM11, LSS, ADGRV1, SLC25A51, RASL10B, ABCG8, ADIPOR2, MIIP, PKMYT1, ABHD10, PRLR, ACER2, LGALS3BP, PRKAA1, ANKRD12, CD9, BDH1, BMERB1, GJB1, KIF22
